Paper: PMC10914488
Source: Rummagene, which extracts columns of genes from supplementary tables. Genes are given as human symbols even where the study used another organism, and not in the table's order.

Column: mmc1.pdf-3-Up-regulated
Genes (36): CAMK1G, DAO, AARSD1, SCEL, DOCK10, BSPRY, JPH2, WNT4, KNG1, FA2H, CATSPERG, ACHE, KCNK6, TMC4, EGR2, NRG1, ITGAM, TMEM191C, NODAL, MSN, CA2, RIMS4, KLHDC7B, SYT1, RAB27B, COL17A1, AGAP2, MT-ATP8, DYNLT4, GEM, H2AC11, GSTT2B, CFAP144, TCN2, TNFSF8, CNBD2

Column: mmc1.pdf-3-Unnamed_0
Genes (11): ARG1, CRACR2A, KCNC3, LRFN1, SLC22A25, APOLD1, DDR2, PDGFRL, FAM180B, PPP1R27, REEP1

Column: mmc1.pdf-4-Unnamed_0
Genes (17): PPARG, KDM4C, P4HA1, KDM4D, ACTB, KAT2B, CA9, KDM4B, POFUT4, GPI, ZNF510, GAPDH, KDM4A, H2BC1, RPLP0, BNIP3, NDRG1
